Gene lists read by software from the paper's tables and supplementary files (Rummagene). Names were converted to human gene symbols, whatever the organism studied; row order is not kept.

Genes (6): C2, C3, C4A, C5, C6, C7
Column: life-14-00238.nxml-Table_2-Code

Paper: PMC10890421
